Paper: PMC8041284
Source: Rummagene, which extracts columns of genes from supplementary tables. Genes are given as human symbols even where the study used another organism, and not in the table's order.

Column: ja0c10644_si_003.xlsx-Dataset_S2-Dataset_S2_Pull-down_proteomics_of_mino_cells_treated_with_1_µM_compound_for_1_h_and_10_µM_ibrutinib-alkyne_for_additional_1_h
Caption: ja0c10644_si_003.xlsx
Genes (314): KPLCE, HNRNPK, TCL1A, RPL14, DSP, MS4A1, PFKP, ATP5F1C, HSPA9, MT-ND5, TECR, MIF, PDIA4, BLK, ALDH2, KPRP, DARS1, VDAC2, RPL8, RFTN1, GCN1, GSTP1, UBA1, DDX5, CDK1, ALDH5A1, TFRC, EZR, TOMM40, ENO1, MDH2, STIP1, VCP, CORO1A, PCNA, RTN4, PHGDH, TKT, ERH, P4HB, TUBB, ATP1A1, CASP14, RPL37, H1-5, HACD3, JUP, SF3B1, ACOT7, TMT1A, GTF2I, TXNL1, RPS2, APEX1, CCT6A, SFN, ASNS, GDI2, AIP, SLC35E1, CD74, SLC25A3, PEBP1, PRXL2A, ATP5F1A, TPI1, TUBA4A, FKBP4, YWHAZ, RPL13, BTK, ME2, CCT2, XPO1, ACADM, SPTLC1, GSTO1, TP53BP1, XRCC6, MYH9, NCAPD2, CCT8, ACLY, SYNCRIP, XRCC5, SPCS2, CSTA, RPSA, HSP90B1, SYPL1, TGM3, ALG3, PKM, SLC1A5, RPL22, DHX9, FABP5, TRABD, RPN1, CLTC, AZGP1, TCP1, TAP1, LRPPRC, PIP4K2B, RANBP1, HSDL1, IPO5, CANX, PFKL, YWHAG, RFC2, RPL19, RPL18A, RPL29, PRSS56, HNRNPA2B1, MTCH2, TUFM, RPL12, BCCIP, HNRNPM, TEC, RPL6, TAP2, EIF4H, RPL24, MAP2K7, FASN, EEF2, IMPDH2, ATP5MK, RPS3A, TUBB3, RPS15A, HSPD1, SLC3A2, RPL18, MTHFD1L, PSAT1, DSC1, PARK7, PNPT1, EEF1B2, CCT4, AHCY, PCK2, GAP43, RPL4, ATP2C2, YWHAQ, PHB1, ATP2A2, LDHA, NARS1, HNRNPF, RPL30, HMGB2, RPS6, RPL7A, PRKDC, ELMO1, RTN3, CEND1, B3GALT4, GAPDH, POLR2H, TMEM33, RPS17, RPL9, CTH, HSD17B12, FERMT3, ATP5PB, BUB3, EIF2S1, PTBP1, SLC1A4, NHEJ1, RPL3, CYB5B, CCT3, VDAC1, RPL21, TMED1, HSP90AA1, CCT7, NONO, SLC7A5, SND1, HSPA5, PPIB, TTLL11, HDAC7, ALG1, SCARB1, COMT, RPS3, CREBRF, RPL11, SLC25A5, HNRNPD, LCP1, RAN, NUP210, MTHFD1, HMOX2, DCK, STT3A, SFXN1, KPNB1, PPAT, RPS23, KHSRP, S100A8, SRM, CKAP4, RPS14, PFN1, BCAT1, FARS2, HM13, RPS16, USP14, NUCLEOLIN, SHROOM3, CD37, PRMT1, SHMT2, ALDOC, KRT18, SFPQ, GOT2, HNRNPH1, ALG11, PDIA3, EEF1G, HADHA, SLC44A1, AAAS, HSPA8, GPD2, MDH1, TRAP1, PAICS, CFL1, ACACA, PTGES2, NT5DC1, CD38, LDHB, ALDOA, PSME1, SRP14, TXN, VDAC3, SERPINB9, CAND1, RPS8, HSD17B10, RPS5, PRDX1, DSG1, NCEH1, HNRNPU, RPL7, SLC19A1, ENDOD1, CAD, RTN1, RPL27A, RPL17, TMX1, XPO5, RPS4X, PCBP1, CALR, PMPCB, NPM1, ARHGDIB, SLC16A1, PA2G4, S100A9, SF3B3, TAGLN2, RPS20, HSP90AB1, ARHGDIA, TNPO1, H4C1, PARP1, SERPINB12, RPL15, RPS9, FKBP1A, SMC2, PRAF2, NDC1, PTGES3, IPO7, MCCC1, RPS11, PRDX2, PSME2, CDKAL1, DERL1, UQCRC1, LAPTM5, NR3C1, YWHAE, PGK1, RACK1, PPIA, DCD
